Paper: PMC11575076
Gene lists read by software from the paper's tables and supplementary files (Rummagene). Names were converted to human gene symbols, whatever the organism studied; row order is not kept.

Column: 13287_2024_4052_MOESM1_ESM.docx-0-Gene
Genes (8): CCL2, CCL3, CCL4, CXCL2, GAPDH, IFNA1, IL1A, TNF
